Paper: PMC7577179
Source: Rummagene, which extracts columns of genes from supplementary tables. Genes are given as human symbols even where the study used another organism, and not in the table's order.

Column: NIHMS1624874-supplement-1624874_SuppTable3.xls-7_Genes_Up-Unnamed_6
Caption: neuron-specific phenotypes, including morphology, intrinsic excitability, and mRNA expression patterns (Extended Data Fig. 5, **Supplementary Table 3**)
Genes (6): GLB1, PDGFB, FLRT2, PLB1, ADGRD1, ARHGEF39

Column: NIHMS1624874-supplement-1624874_SuppTable1.xls-180_genes_up-Unnamed_6
Caption: or inhibition with distinct changes in gene expression (Fig. 1a–c, Extended Data Fig. 1, **Supplementary Tables 1**)
Genes (173): ARL4C, MOB1A, FZD5, IL10RA, MATN1, CDC25A, PCF11, RBM39, DDIT4, LTV1, PROX1, PPIE, MAEA, CLP1, CKAP4, CYBRD1, NEK3, MYO19, AXIN1, SCFD1, GPN1, SF3B1, TRIB1, NDE1, NFKBIA, ASF1B, DCAF1, ARVCF, ZBTB7B, UBC, SLC31A2, MMP19, HNMT, BCL10, CDC42EP4, SSRP1, ZNF207, CXXC1, ZYX, ZFP36L2, GALK1, PARP14, TAGAP, PLEKHG4, EPB41, KPNA2, ERMAP, ALPK1, NUDT22, ZNF879, CCL24, CHSY1, RGS1, TM6SF1, RAF1, PLXNB3, ZNF513, YY1, JUN, BCAT2, LIPH, LYAR, LRP10, NMRAL1, TPP2, ACADVL, PPM1G, CENPX, RNF19B, HEATR1, HLX, PTP4A3, MAD1L1, FUBP1, MED7, ZSCAN29, TWF1, ADRB1, VGLL4, TOPBP1, ELOA, TSC22D3, TPD52L2, RELB, EED, IL16, EIF4EBP2, AKAP8, TENT5A, ZFP36, AHSA1, STX2, CCL3L3, MYCBP, NQO2, PA2G4, IL15, RCAN1, WDFY1, PLK3, HAPSTR1, ARHGAP29, USF1, KLC4, SBF2, DNAAF10, SERPINB9, UBXN4, GINS2, PHRF1, APAF1, ATP5MF-PTCD1, PFKFB3, ZNF691, POLD1, KDELR2, SPRYD4, ZFYVE21, NOL9, CEBPA, VPS26A, TBC1D1, IL1A, DTNBP1, BUD13, ZNF780B, MTM1, ECI2, SF3A3, PRR14, MAFB, KANK2, CAPNS2, AK2, NAB2, NHERF1, PSEN1, CDC16, SLC39A13, ZNF449, KDM6B, ESR1, TIGD2, ABCG2, IGSF9, RPP38, EIF4E2, RHOB, NAB1, COL27A1, EIF5B, ARMC3, GMPPA, EIF3B, SHMT1, HSD3B7, SGK1, ZFP36L1, MTRF1L, LRP4, ZIC4, PAK4, CCDC125, PTDSS1, SCAF4, ARID3B, IER5, ZNF770, PDIA6, LAYN, THUMPD3, RSBN1L, ZFYVE1

Column: NIHMS1624874-supplement-1624874_SuppTable1.xls-102_genes_down-Human_Symbol
Caption: or inhibition with distinct changes in gene expression (Fig. 1a–c, Extended Data Fig. 1, **Supplementary Tables 1**)
Genes (89): OLR1, ZCCHC3, VSIG10L, IAH1, CCNJ, LYZ, BCL6B, PASK, PECR, CLEC1B, DCDC2B, ANGEL1, ANO10, KLHL6, GALNT7, TOR1B, ECI1, TCIM, SVBP, HASPIN, GEMIN7, PRRC2B, ISOC2, KIF23, ARL11, TMCC3, SLC25A28, KCNJ5, JUP, XYLB, NSMCE3, ABL2, TYW2, MOSPD2, IFIT3, GDPD3, TNS4, UCKL1, UBIAD1, ACSF2, MDP1, SPPL3, C19orf38, ZNF775, POLR1A, NUPR1, PLAG1, TFAP4, CCDC40, SLAMF9, IGDCC3, FAM78A, DNMBP, DET1, RPL35A, SHLD2, ZC3H7A, SACK1H, CTNS, BAHCC1, AFP, FASTKD3, SLC7A7, NEURL1, ZNF395, KCNK13, UTP20, CHCHD5, ADGRG5, THBD, SLC35E3, MAFK, ELP2, DNAJA3, RNF144B, DENND2B, CD9, STOM, PAOX, PHTF2, AP3M1, CDC25B, TAP1, FZD7, C6orf118, IMP3, COMMD3-BMI1, USF2, NTAN1

Column: NIHMS1624874-supplement-1624874_SuppTable1.xls-Down_GOs-Genes
Caption: or inhibition with distinct changes in gene expression (Fig. 1a–c, Extended Data Fig. 1, **Supplementary Tables 1**)
Genes (20): UCKL1, CCDC40, PECR, XYLB, PASK, UTP20, SPPL3, BAHCC1, FZD7, KCNJ5, ABL2, TAP1, FASTKD3, CD9, JUP, SETMAR, PAOX, BMI1, UBIAD1, THBD

Column: NIHMS1624874-supplement-1624874_SuppTable2.xls-135_Genes_Up-Unnamed_6
Caption: that the brain’s immune cells – the microglia – might be involved in this process**2**
Genes (130): INPP5D, PTGR1, NR2C1, SIGLEC9, MON2, GYG1, BMS1, HAUS7, ARHGAP24, NRBP1, PSMA8, EPS8L1, CWF19L2, NAALAD2, HELB, SLC15A3, ACO1, VARS1, SMURF1, BAHCC1, HADHA, SH3PXD2A, RPS6KC1, CHEK2, PKNOX1, EIF2AK4, TRIM26, NFKB1, PODN, EPB41, TCIM, DCAF15, DEPDC5, BIRC3, WDFY4, DHX33, ARPC3, PUS10, ST13, RAPGEF6, FAAP24, FAM111A, RASGRP4, MTRF1L, KCTD20, NFKBIE, RIOK1, SDR42E1, EXOSC10, HCFC1, UAP1L1, APOBEC2, VAV1, PLCG2, GLI2, ARHGAP18, TAF7, KDM2A, PIH1D1, SIN3A, RPTOR, MAP3K14, FAM53B, EEFSEC, ARHGEF11, TNFAIP2, PPP6C, PPP1R15A, PTBP1, PLEKHO2, ALKBH5, SNRNP200, ANXA3, PRKRA, INTS4, SRP72, PATZ1, LIG4, DUSP11, ALDH18A1, PIK3CG, SIRT2, ATG4D, PRKD2, DYNC1H1, CARD11, NAIF1, PDS5A, CHRAC1, SINHCAF, LRRFIP1, EPB41L2, EP400, JPT2, MED15, PIK3C2A, OS9, MDC1, THOC6, PLEK, POLR1E, KLHL6, SIK2, IKBKB, CD74, SALL1, AP3M1, SGO1, ALG6, C14orf93, DOCK4, FOXRED1, GBF1, LIMS1, ARMH3, GBP6, PARP4, NLRP1, HDAC1, CEP78, PRKCD, NSMCE1, CDT1, YJU2, AP3B1, GON4L, SLC13A3, ITPKC, MBD1, RADX

Column: NIHMS1624874-supplement-1624874_SuppTable2.xls-220_Genes_Down-Human_Symbol
Caption: that the brain’s immune cells – the microglia – might be involved in this process**2**
Genes (205): IER3IP1, ZC3H8, MTX3, SKP2, ARGLU1, CD53, DUSP26, GPR137B, NDUFA2, FGD4, ZFP69, CP, C2orf68, IMPDH2, F11R, LAPTM4A, RRAGA, TSPAN31, HLA-DOB, NGLY1, RASSF5, TMEM60, TSC22D3, RPL37, GFUS, KIF15, CDKN3, FNTA, RAPGEF1, MDM2, SLC35F5, PLEKHA3, SLC39A13, SPOP, PTS, CHCHD1, PARP16, HMGN1, PILRA, SLC43A2, TPT1, PON2, SCFD1, STAM2, ITPRID2, TMCO1, PCID2, FKBP2, CX3CR1, PMVK, MAPKAPK5, ZNF394, PLA2G4A, RPL31, SETD4, NAGPA, GPX7, CYB5R4, PRPF19, MRM3, PTDSS1, RTTN, PSME2, STX8, RPL38, TMEM106C, RRAS, C3orf70, ZFP90, ADRB1, ZNF558, SERF2, ZNF839, CXCL16, SEC61G, SLC40A1, ARRDC3, EI24, MAML1, BDP1, PM20D2, MICOS10, NPC2, CSF3R, TSLIG1, RTP4, PRORP, CD93, REEP4, TBCA, GABPB2, FEM1C, BASP1, MSR1, TMEM86A, ZNF691, IMPG1, RPL41, FBXO22, DNAJB1, DUSP4, ZCRB1, RCBTB1, DYNLL2, ZNF512, BRWD3, DRAM2, KDM6B, CREG1, CCDC14, USP36, EPC1, GLTP, PNMA1, ATOX1, CYB561D1, LRRC8A, FAM89A, ZBTB34, TMED9, PAK4, FAM167B, DERL1, RAB3IP, CD9, SNN, DNLZ, RGS10, LRP6, TMEM127, ST3GAL5, TRAM1, SUMO1, SLC16A9, FIGNL1, BICD2, PPP1R3B, CTSZ, SPTLC2, ZFC3H1, CNOT6L, TET1, ENSA, TPD52, MOCS2, SPCS2, DDX19A, PPP1R18, FBXL14, BOD1, RUMY1, TLR8, STC1, VPS26C, RNF7, PPP1R3E, USF2, COX7A2L, MBTPS2, NPL, IFRD2, RIOX1, MRPS24, MESD, GOLGA7, ATG10, HIC2, RGS1, SLC12A7, SNAPC5, RPL13A, TTI1, RILPL1, PPIG, PKIG, TMED2, ORAI3, PUS7L, PID1, SLC31A2, SLC39A7, IMMP1L, SLC61A1, SAT1, PRMT8, NRARP, RPS27A, SLC39A8, LONRF1, ATP5IF1, ITSN2, ZNF706, LIG3, GDPD3, GLI3, HLA-A, ARL6IP4, TRAF6, AURKA, NEK9, MRPL11, SEC61B, DAPK2, CRTC3, RBM43
